Paper: PMC7695881
Gene lists read by software from the paper's tables and supplementary files (Rummagene). Names were converted to human gene symbols, whatever the organism studied; row order is not kept.

Column: main.nxml--Gene; main.nxml--Gene_symbol
Caption: identified (Table 3). Then we used the 6 DE-IRGs to construct the immune signature (**Table 4**)  Coefficients and multivariable Cox model results of each gene in 6-IRG risk signatureBIRC5FYNIGF1MASP1NR3C2TGFBR3
Genes (6): BIRC5, FYN, IGF1, MASP1, NR3C2, TGFBR3
